Paper: PMC4094938
Gene lists read by software from the paper's tables and supplementary files (Rummagene). Names were converted to human gene symbols, whatever the organism studied; row order is not kept.

Column: genes-05-00366.nxml--Gene
Caption: have a strong likelihood of causing or contributing to SCPC; (2) Potentially implicated genes (**Table 2**)  Potentially implicated genes. Selection criteria included whether the gene function is cancer-related, a member of a gene family with established cancer drivers, or assessed as damaged by Condel or the Ingenuity Variant CallerNCK2RGPD3KIAA1324, EIG21MAP4K4TSKSNTRK3RBFOX1PSMD8DDX11AGO4DPP9ANXA11TRIM14
Genes (12): AGO4, ANXA11, DDX11, DPP9, MAP4K4, NCK2, NTRK3, PSMD8, RBFOX1, RGPD3, TRIM14, TSKS
